Gene lists read by software from the paper's tables and supplementary files (Rummagene). Names were converted to human gene symbols, whatever the organism studied; row order is not kept.

Genes (11): F3, F2, ATP5PF, F11, F10, F8, F5, F12, F7, F9, MAMLD1
Column: pharmaceutics-16-00324.nxml-Table_2-Formulation; pharmaceutics-16-00324.nxml-Table_8-Formulation

Genes (8): F8, ATP5PF, F3, F5, F7, F10, F2, F9
Column: pharmaceutics-16-00324.nxml-Table_4-Formulation

Paper: PMC10974971
